Paper: PMC9207253
Gene lists read by software from the paper's tables and supplementary files (Rummagene). Names were converted to human gene symbols, whatever the organism studied; row order is not kept.

Column: fmed-09-902155.nxml--Unnamed_0
Caption: macrophage phenotypes that have been proven to be involved in the vasculopathy of GCA (**Table 2**)  Macrophage targeted PET radiotracerpathwayTSPOCD206FRβCD80/86iNOSCCR2CX3CR1VEGF
Genes (5): VEGFA, TSPO, MRC1, CX3CR1, CCR2
